Paper: PMC11979706
Gene lists read by software from the paper's tables and supplementary files (Rummagene). Names were converted to human gene symbols, whatever the organism studied; row order is not kept.

Column: SC-016-D4SC08216H-s001.pdf-1-S14
Genes (5): RPS15, RPS18, RPS17, RPS19, RPS16
